Paper: PMC9938416
Gene lists read by software from the paper's tables and supplementary files (Rummagene). Names were converted to human gene symbols, whatever the organism studied; row order is not kept.

Column: main.nxml--ID
Caption: Phospholipase C Gamma 1 (PLCG1) with HR < 1 were regarded as tumor suppressors (**Table 1**)  Multivariate Cox regression analysisPIK3CAIDO1ARG2PTGS2PLCG1
Genes (5): ARG2, IDO1, PIK3CA, PLCG1, PTGS2

Column: mmc7.xlsx-工作表1-Metabolism_related_genes
Caption: S Table5.xlsx
Genes (939): AACS, AADAT, AANAT, ABAT, ACAA1, ACAA2, ACACA, ACACB, ACADL, ACADM, ACADS, ACADSB, ACADVL, ACAT1, ACAT2, ACER1, ACER2, ACER3, ACHE, ACMSD, ACO1, ACO2, ACOT12, ACOX1, ACOX3, ACP1, ACP2, ACP3, ACP4, ACP5, ACP6, ACSL1, ACSL3, ACSL4, ACSL5, ACSL6, ACSM1, ACSM2A, ACSM3, ACSM4, ACSM5, ACSS1, ACSS2, ACSS3, ACY1, ACY3, ACYP1, ACYP2, ADA, ADCY1, ADCY10, ADCY2, ADCY3, ADCY4, ADCY5, ADCY6, ADCY7, ADCY8, ADCY9, ADH1A, ADH1B, ADH1C, ADH4, ADH5, ADH6, ADH7, ADI1, ADK, ADO, ADPRM, ADSL, ADSS1, ADSS2, AFMID, AGK, AGL, AGMAT, AGPAT1, AGPAT2, AGPAT3, AGPAT4, AGPS, AGXT, AGXT2, AHCY, AHCYL1, AHCYL2, AK1, AK2, AK3, AK4, AK5, AK7, AKR1A1, AKR1B1, AKR1B10, AKR1C1, AKR1C2, AKR1C3, AKR1C4, ALAD, ALAS1, ALAS2, ALDH18A1, ALDH1A1, ALDH1A2, ALDH1A3, ALDH1B1, ALDH2, ALDH3A1, ALDH3A2, ALDH3B1, ALDH3B2, ALDH4A1, ALDH5A1, ALDH6A1, ALDH7A1, ALDH9A1, ALDOA, ALDOB, ALDOC, ALLC, ALOX12, ALOX12B, ALOX15, ALOX15B, ALOX5, AMD1, AMDHD1, AMDHD2, AMPD1, AMPD2, AMPD3, AMT, AMY1A, AMY1B, AMY1C, AMY2A, AMY2B, ANPEP, AOC1, AOC2, AOC3, AOX1, APIP, APRT, ARG1, ARG2, ARSA, ASAH1, ASAH2, ASL, ASMT, ASNS, ASPA, ASS1, ATIC, AWAT2, AZIN2, B4GALT1, B4GALT2, B4GALT6, BAAT, BCO1, BDH1, BDH2, BHMT, BLVRA, BLVRB, BPNT1, BST1, BUD23, CA1, CA12, CA13, CA14, CA2, CA3, CA4, CA5A, CA5B, CA6, CA7, CA8, CA9, CAD, CANT1, CAT, CBR1, CBR3, CBS, CD38, CDA, CDIPT, CDO1, CDS1, CDS2, CEL, CERK, CES1, CES2, CES5A, CHAT, CHDH, CHIA, CHIT1, CHKA, CHKB, CHPT1, CHST11, CHST12, CHST13, CKB, CKM, CKMT1A, CKMT1B, CKMT2, CMAS, CMPK1, CMPK2, CNDP1, COMT, COX10, COX15, CP, CPOX, CPS1, CPT1A, CPT1B, CPT1C, CPT2, CRLS1, CS, CSAD, CTH, CTPS1, CTPS2, CYB5R1, CYB5R3, CYP1A1, CYP1A2, CYP1B1, CYP26A1, CYP26B1, CYP26C1, CYP2A13, CYP2A6, CYP2A7, CYP2B6, CYP2C18, CYP2C19, CYP2C8, CYP2C9, CYP2D6, CYP2E1, CYP2F1, CYP2J2, CYP2S1, CYP2U1, CYP3A4, CYP3A43, CYP3A5, CYP3A7, CYP4A11, CYP4A22, CYP4F2, CYP4F3, DAO, DBH, DCK, DCT, DCTD, DDC, DDO, DEGS1, DEGS2, DGAT1, DGAT2, DGKA, DGKB, DGKD, DGKE, DGKG, DGKH, DGKI, DGKQ, DGKZ, DGUOK, DHDH, DHODH, DHRS3, DHRS4, DHRS4L2, DHRS9, DLAT, DLD, DMGDH, DNMT1, DNMT3A, DNMT3B, DNMT3L, DPYD, DPYS, DTYMK, DUT, EARS2, ECHS1, ECI1, ECI2, EHHADH, ENOPH1, ENPP1, ENPP2, ENPP3, ENPP6, ENPP7, ENTPD1, ENTPD2, ENTPD3, ENTPD4, ENTPD5, ENTPD6, ENTPD8, EPHX1, EPHX2, EPRS1, ETNK1, ETNK2, FADS2, FAH, FBP1, FBP2, FECH, FHIT, FLAD1, FMO1, FMO2, FMO3, FMO4, FMO5, FPGT, FTCD, FTH1, FTMT, G6PC1, G6PC2, G6PD, GAA, GAD1, GAD2, GAL3ST1, GALC, GALE, GALK1, GALK2, GALT, GAMT, GANC, GART, GATM, GBA1, GBA3, GBE1, GCAT, GCDH, GCK, GCLC, GCLM, GDA, GFPT1, GFPT2, GFUS, GGCT, GGT1, GGT5, GGT6, GGT7, GK, GK2, GLA, GLB1, GLDC, GLO1, GLS, GLS2, GLUD1, GLUD2, GLUL, GLYCTK, GMDS, GMPPA, GMPPB, GMPR, GMPR2, GMPS, GNE, GNMT, GNPAT, GNPDA1, GNPDA2, GNPNAT1, GOT1, GOT2, GPAM, GPAT2, GPAT3, GPAT4, GPD1, GPD1L, GPD2, GPI, GPT, GPT2, GPX1, GPX2, GPX3, GPX4, GPX5, GPX6, GPX7, GRHPR, GSR, GSS, GSTA1, GSTA2, GSTA3, GSTA4, GSTA5, GSTK1, GSTM1, GSTM2, GSTM3, GSTM4, GSTM5, GSTO1, GSTO2, GSTP1, GSTT2, GSTZ1, GUCY1A1, GUCY1A2, GUCY1B1, GUCY2C, GUCY2D, GUCY2F, GUK1, GUSB, GYS1, GYS2, HAAO, HADH, HADHA, HADHB, HAGH, HAGHL, HAL, HAO1, HAO2, HCCS, HDC, HEMK1, HEXA, HEXB, HGD, HIBCH, HK1, HK2, HK3, HMBS, HMGCL, HMGCS1, HMGCS2, HMOX1, HMOX2, HNMT, HPD, HPGDS, HPRT1, HYI, IDH1, IDH2, IDO1, IDO2, IL4I1, IMPA1, IMPA2, IMPDH1, IMPDH2, INMT, INPP1, INPP4A, INPP4B, INPP5A, INPP5B, INPP5E, INPP5J, INPP5K, INPPL1, IPMK, IPPK, ISYNA1, ITPA, ITPK1, ITPKA, ITPKB, JMJD7-PLA2G4B, KDSR, KHK, KMO, KYNU, L2HGDH, LALBA, LAP3, LCAT, LCLAT1, LCMT1, LCMT2, LCT, LDHA, LDHAL6A, LDHAL6B, LDHB, LDHC, LDHD, LIPC, LIPF, LIPG, LPCAT1, LPCAT2, LPCAT3, LPCAT4, LPGAT1, LPL, LRAT, LTA4H, LTC4S, LYPLA1, LYPLA2, MAOA, MAOB, MARS2, MAT1A, MAT2A, MAT2B, MBOAT1, MBOAT2, MBOAT7, MCEE, MDH1, MDH2, ME1, ME2, ME3, METTL2B, METTL6, MGAM, MGLL, MGST1, MGST2, MGST3, MIF, MINPP1, MIOX, MLYCD, MMAB, MPI, MPST, MTAP, MTHFD1, MTHFD1L, MTHFD2, MTHFD2L, MTMR1, MTMR2, MTMR6, MTMR7, MTR, NAA80, NADK, NADSYN1, NAGK, NAGS, NAMPT, NANP, NANS, NAT1, NAT2, NEU1, NEU2, NEU3, NEU4, NIT2, NME1, NME1-NME2, NME2, NME3, NME4, NME5, NME6, NME7, NMNAT1, NMNAT2, NMNAT3, NMRK1, NNMT, NNT, NOS1, NOS2, NOS3, NPL, NPR1, NPR2, NT5C, NT5C1A, NT5C1B, NT5C2, NT5C3A, NT5E, NT5M, NUDT12, NUDT2, NUDT5, NUDT9, OAT, OCRL, ODC1, OGDH, OGDHL, OPLAH, OTC, OXCT1, OXCT2, P4HA1, P4HA2, P4HA3, PAFAH1B1, PAFAH1B2, PAFAH1B3, PAFAH2, PAH, PAICS, PAPSS1, PAPSS2, PC, PCCA, PCCB, PCK1, PCK2, PCYT1A, PCYT1B, PCYT2, PDE10A, PDE11A, PDE1A, PDE1B, PDE1C, PDE2A, PDE3A, PDE3B, PDE4A, PDE4B, PDE4D, PDE5A, PDE6A, PDE6B, PDE6C, PDE6D, PDE7A, PDE7B, PDE8A, PDE8B, PDE9A, PDHA1, PDHA2, PDHB, PEMT, PFAS, PFKFB1, PFKFB2, PFKFB3, PFKFB4, PFKL, PFKM, PFKP, PGD, PGM1, PGM2, PGM2L1, PGM3, PGP, PGS1, PHGDH, PHOSPHO1, PHPT1, PI4KA, PI4KB, PIK3C2A, PIK3C2B, PIK3C2G, PIK3C3, PIK3CA, PIK3CB, PIK3CD, PIK3CG, PIKFYVE, PIP4K2A, PIP4K2B, PIP4K2C, PIP5K1A, PIP5K1B, PIP5K1C, PIPOX, PISD, PKLR, PKM, PLA2G10, PLA2G12A, PLA2G12B, PLA2G15, PLA2G1B, PLA2G2A, PLA2G2C, PLA2G2D, PLA2G2E, PLA2G2F, PLA2G3, PLA2G4A, PLA2G4B, PLA2G4E, PLA2G5, PLA2G6, PLA2G7, PLCB1, PLCB2, PLCB3, PLCB4, PLCD1, PLCD3, PLCD4, PLCE1, PLCG1, PLCG2, PLCZ1, PLD1, PLD2, PLPP1, PLPP2, PLPP3, PMM1, PMM2, PNLIP, PNLIPRP1, PNLIPRP2, PNMT, PNP, PNPLA3, PNPLA4, PNPT1, POLA1, POLA2, POLD1, POLD2, POLD3, POLD4, POLE, POLE2, POLE3, POLE4, POLR1A, POLR1B, POLR1C, POLR1D, POLR1E, POLR1H, POLR2A, POLR2B, POLR2C, POLR2D, POLR2E, POLR2F, POLR2G, POLR2H, POLR2I, POLR2J, POLR2J2, POLR2J3, POLR2K, POLR2L, POLR3A, POLR3B, POLR3C, POLR3D, POLR3F, POLR3G, POLR3GL, POLR3H, POLR3K, PPAT, PPOX, PRDX6, PRIM1, PRIM2, PRODH, PRODH2, PRPS1, PRPS1L1, PRPS2, PRUNE1, PSAT1, PSPH, PTDSS1, PTDSS2, PTEN, PTGDS, PTGES, PTGES2, PTGIS, PTGS1, PTGS2, PYCR1, PYCR2, PYCR3, PYGB, PYGL, PYGM, QPRT, RDH10, RDH11, RDH12, RDH16, RDH5, RDH8, RENBP, RETSAT, RFK, RPE65, RRM1, RRM2, RRM2B, SARDH, SAT1, SAT2, SCLY, SDS, SEPHS1, SEPHS2, SGMS1, SGMS2, SGPL1, SGPP1, SGPP2, SHMT1, SHMT2, SI, SMPD1, SMPD2, SMPD3, SMPD4, SMS, SORD, SPHK1, SPHK2, SPTLC1, SPTLC2, SRM, SRR, SUCLA2, SUCLG1, SUCLG2, SULT1A1, SULT1A2, SULT1A3, SULT1A4, SULT1E1, SULT2B1, SUOX, SYNJ1, SYNJ2, TAT, TBXAS1, TDO2, TH, TK1, TK2, TKFC, TPH1, TPH2, TPI1, TPMT, TPO, TRDMT1, TREH, TRMT11, TXNDC12, TXNRD1, TXNRD2, TYMP, TYMS, TYR, TYRP1, UAP1, UCK1, UCK2, UCKL1, UGCG, UGDH, UGP2, UGT1A1, UGT1A10, UGT1A3, UGT1A4, UGT1A5, UGT1A6, UGT1A7, UGT1A8, UGT1A9, UGT2A1, UGT2A3, UGT2B10, UGT2B11, UGT2B15, UGT2B17, UGT2B28, UGT2B4, UGT2B7, UGT8, UMPS, UPB1, UPP1, UPP2, UPRT, URAD, UROC1, UROD, UROS, UXS1, WARS1, WARS2, XDH

Column: mmc7.xlsx-工作表1-Immune_related_genes
Caption: S Table5.xlsx
Genes (1375): A2M, ABCC4, ACKR1, ACKR2, ACKR3, ACKR4, ACO1, ACTA1, ACTG1, ACVR1B, ACVR1C, ACVR2A, ACVR2B, ACVRL1, ADA2, ADAR, ADCYAP1R1, ADIPOQ, ADIPOR1, ADIPOR2, ADM, ADM2, ADRB1, ADRB2, ADRM1, AEN, AGER, AGRP, AGT, AGTR1, AGTR2, AHNAK, AIMP1, AKT1, AKT2, AKT3, ALB, AMBN, AMELX, AMH, AMHR2, ANGPT1, ANGPT4, ANGPTL1, ANGPTL2, ANGPTL3, ANGPTL4, ANGPTL5, ANGPTL6, ANGPTL7, ANOS1, ANXA6, AP3B1, APLN, APLNR, APOBEC3A, APOBEC3C, APOBEC3F, APOBEC3G, APOBEC3H, APOD, APOH, APOM, AQP9, AR, ARAF, AREG, ARG2, ARRB1, ARTN, AVP, AVPR1A, AVPR1B, AVPR2, AZGP1, AZU1, B2M, BACH2, BCL10, BCL3, BDNF, BECN1, BID, BIRC5, BLNK, BMP1, BMP10, BMP15, BMP2, BMP3, BMP4, BMP5, BMP6, BMP7, BMP8A, BMP8B, BMPR1A, BMPR1B, BMPR2, BPHL, BPI, BPIFA1, BPIFA2, BPIFA3, BPIFB1, BPIFB2, BPIFB3, BPIFB4, BPIFB6, BPIFC, BRAF, BRD8, BST2, BTC, BTK, C3, C3AR1, C5, C5AR1, C5AR2, C8G, CACYBP, CALCA, CALCB, CALCR, CALCRL, CALR, CAMP, CANX, CARD11, CASP3, CAT, CBL, CBLB, CBLC, CCK, CCL1, CCL11, CCL13, CCL14, CCL15, CCL16, CCL17, CCL18, CCL19, CCL2, CCL20, CCL21, CCL22, CCL23, CCL24, CCL25, CCL26, CCL27, CCL28, CCL3, CCL3L1, CCL3L3, CCL4, CCL4L1, CCL4L2, CCL5, CCL7, CCL8, CCN1, CCN2, CCN3, CCR1, CCR10, CCR3, CCR4, CCR5, CCR6, CCR7, CCR8, CCR9, CCRL2, CD14, CD19, CD1A, CD1B, CD1C, CD1D, CD1E, CD209, CD22, CD244, CD247, CD28, CD320, CD3D, CD3E, CD3G, CD4, CD40, CD40LG, CD48, CD70, CD72, CD74, CD79A, CD79B, CD81, CD86, CD8A, CD8B, CDC42, CDH1, CDK4, CDNF, CELA1, CER1, CETP, CGA, CGB1, CGB2, CGB3, CGB5, CGB7, CGB8, CHGA, CHGB, CHIT1, CHP1, CHP2, CHUK, CIITA, CKLF, CLCF1, CLDN4, CLEC11A, CLEC4M, CMA1, CMKLR1, CMTM1, CMTM2, CMTM3, CMTM4, CMTM5, CMTM6, CMTM7, CMTM8, CNTF, CNTFR, COLEC10, COLEC12, CORT, CR2, CRABP1, CRABP2, CREB1, CRH, CRHR1, CRHR2, CRIM1, CRIPTO, CRIPTO3, CRLF1, CRLF2, CRLF3, CRP, CSF1, CSF1R, CSF2, CSF2RA, CSF2RB, CSF3, CSF3R, CSH1, CSH2, CSHL1, CSK, CSPG5, CSRP1, CST4, CTF1, CTLA4, CTSB, CTSE, CTSG, CTSL, CTSS, CX3CL1, CX3CR1, CXCL1, CXCL10, CXCL11, CXCL12, CXCL13, CXCL14, CXCL16, CXCL17, CXCL2, CXCL3, CXCL5, CXCL6, CXCL8, CXCL9, CXCR1, CXCR2, CXCR3, CXCR4, CXCR5, CXCR6, CYBB, CYLD, CYSLTR1, CYSLTR2, DAXX, DCD, DCK, DDX17, DEFA1, DEFA1B, DEFA3, DEFA4, DEFA5, DEFA6, DEFB1, DEFB103A, DEFB103B, DEFB104A, DEFB104B, DEFB105A, DEFB105B, DEFB106A, DEFB106B, DEFB107A, DEFB107B, DEFB108B, DEFB110, DEFB112, DEFB113, DEFB114, DEFB115, DEFB116, DEFB118, DEFB119, DEFB121, DEFB123, DEFB124, DEFB125, DEFB126, DEFB127, DEFB128, DEFB129, DEFB130A, DEFB130B, DEFB131A, DEFB131B, DEFB132, DEFB134, DEFB135, DEFB136, DEFB4A, DEFB4B, DES, DHX58, DKK1, DLL4, DMBT1, DUOX1, DUOX2, EBI3, ECD, ECPAS, EDN1, EDN2, EDN3, EDNRA, EDNRB, EED, EGF, EGFR, EIF2AK2, ELANE, ELAVL1, ELN, ENDOU, ENG, EPGN, EPO, EPOR, EPPIN, ERAP1, ERAP2, EREG, ESM1, ESR1, ESR2, ESRRA, ESRRB, ESRRG, F2R, F2RL1, FABP12, FABP2, FABP3, FABP4, FABP5, FABP6, FABP7, FABP9, FAM3B, FAM3C, FAM3D, FAS, FASLG, FCER1G, FCGR2B, FCGR3A, FCGR3B, FCGRT, FCN2, FGA, FGF1, FGF10, FGF11, FGF12, FGF13, FGF14, FGF16, FGF17, FGF18, FGF19, FGF2, FGF20, FGF21, FGF22, FGF23, FGF3, FGF4, FGF5, FGF6, FGF7, FGF8, FGF9, FGFR1, FGFR2, FGFR3, FGFR4, FGFRL1, FGR, FIGNL2, FLT1, FLT3, FLT3LG, FLT4, FOS, FPR1, FPR2, FSHB, FSHR, FURIN, FYN, GAL, GALP, GALR2, GALR3, GAST, GBP2, GCG, GCGR, GDF1, GDF10, GDF11, GDF15, GDF2, GDF3, GDF5, GDF6, GDF7, GDF9, GDNF, GFAP, GH1, GH2, GHR, GHRH, GHRHR, GHRL, GHSR, GIP, GIPR, GKN1, GLP1R, GLP2R, GMFB, GMFG, GNAI1, GNLY, GNRH1, GNRH2, GNRHR, GPER1, GPHA2, GPHB5, GPI, GPR17, GPR32, GPR33, GRAP2, GRB2, GREM1, GREM2, GRK2, GRN, GRP, GSK3B, GUCA2A, GZMB, HAMP, HBEGF, HCK, HCST, HDAC1, HDGF, HDGFL3, HFE, HGF, HJV, HLA-A, HLA-B, HLA-C, HLA-DMA, HLA-DMB, HLA-DOA, HLA-DOB, HLA-DPA1, HLA-DPB1, HLA-DQA1, HLA-DQA2, HLA-DQB1, HLA-DRA, HLA-DRB1, HLA-DRB3, HLA-DRB4, HLA-DRB5, HLA-E, HLA-F, HLA-G, HMGB1, HMOX1, HNF4A, HNF4G, HRAS, HRG, HSP90AA1, HSP90AB1, HSPA1A, HSPA1B, HSPA1L, HSPA2, HSPA4, HSPA5, HSPA6, HSPA8, HTN1, HTN3, HTR1A, HTR3A, HTR3B, HTR3C, HTR3D, HTR3E, IAPP, ICAM1, ICAM2, ICOS, IDO1, IFI30, IFIH1, IFITM1, IFNA1, IFNA10, IFNA13, IFNA14, IFNA16, IFNA17, IFNA2, IFNA21, IFNA4, IFNA5, IFNA6, IFNA7, IFNA8, IFNAR1, IFNAR2, IFNB1, IFNE, IFNG, IFNGR1, IFNGR2, IFNK, IFNL1, IFNL2, IFNL3, IFNLR1, IFNW1, IGF1, IGF1R, IGF2, IGF2R, IGH, IGK, IGL, IKBKB, IKBKE, IKBKG, IL10, IL10RA, IL10RB, IL11, IL11RA, IL12A, IL12B, IL12RB1, IL12RB2, IL13, IL13RA1, IL13RA2, IL15, IL15RA, IL16, IL17A, IL17B, IL17C, IL17D, IL17F, IL17RA, IL17RB, IL17RC, IL17RD, IL17RE, IL18, IL18R1, IL18RAP, IL19, IL1A, IL1B, IL1R1, IL1R2, IL1RAP, IL1RN, IL2, IL20, IL20RA, IL20RB, IL21, IL21R, IL22, IL22RA1, IL22RA2, IL23A, IL23R, IL24, IL25, IL26, IL27, IL27RA, IL2RA, IL2RB, IL2RG, IL3, IL31, IL31RA, IL32, IL33, IL33R, IL34, IL36A, IL36B, IL36G, IL36R, IL36RN, IL37, IL38, IL3RA, IL4, IL4R, IL5, IL5RA, IL6, IL6R, IL6ST, IL7, IL7R, IL9, IL9R, ILK, INHA, INHBA, INHBB, INHBC, INHBE, INPP5D, INS, INS-IGF2, INSL3, INSL4, INSL5, INSL6, INSR, IREB2, IRF1, IRF3, IRF5, IRF7, IRF9, ISG15, ISG20, ISG20L2, ITGAL, ITGAV, ITGB2, ITK, JAG1, JAG2, JAK1, JAK2, JUN, JUND, KCNH2, KDR, KIR2DL1, KIR2DL2, KIR2DL3, KIR2DL4, KIR2DL5A, KIR2DS1, KIR2DS3, KIR2DS4, KIR2DS5, KIR3DL1, KIR3DL2, KIR3DL3, KITLG, KL, KLKB1, KLRC1, KLRC2, KLRC3, KLRC4, KLRD1, KLRK1, KNG1, KRAS, LACRT, LALBA, LANCL1, LAT, LBP, LCK, LCN1, LCN10, LCN12, LCN15, LCN2, LCN6, LCN8, LCN9, LCNL1, LCP2, LEAP2, LECT2, LEFTY1, LEFTY2, LEP, LEPR, LGMN, LGR4, LGR5, LGR6, LHB, LHCGR, LIF, LIFR, LILRB3, LIMS1, LMBR1, LMBR1L, LOC102723407, LOC102724971, LPA, LRP1, LRSAM1, LTA, LTB, LTB4R, LTB4R2, LTBP1, LTBP2, LTBP3, LTBP4, LTBR, LTF, LYN, LYZ, MALT1, MANF, MAP2K1, MAP2K2, MAP3K14, MAP3K8, MAPK1, MAPK14, MAPK3, MAPK8, MAPT, MARCO, MASP1, MASP2, MAVS, MBL2, MC1R, MC2R, MC3R, MC4R, MCHR1, MCHR2, MDK, MET, MIA, MICA, MICB, MIF, MLN, MLNR, MMP12, MMP9, MPL, MPO, MR1, MSR1, MSTN, MTNR1A, MTNR1B, MUC4, MUC5AC, MX1, MX2, MYDGF, NAMPT, NCK1, NCK2, NCOR2, NCR1, NCR2, NCR3, NDP, NDRG1, NEDD4, NENF, NEO1, NFAT5, NFATC1, NFATC2, NFATC3, NFATC4, NFKB1, NFKBIA, NFKBIB, NFKBIE, NFKBIZ, NFYA, NFYB, NFYC, NGF, NGFR, NLRX1, NMB, NMBR, NOD1, NOD2, NODAL, NOS1, NOS2, NOX1, NOX3, NOX4, NOX5, NPFF, NPPA, NPPB, NPPC, NPR1, NPR3, NPY, NR0B1, NR0B2, NR1D1, NR1D2, NR1H2, NR1H3, NR1H4, NR1I2, NR1I3, NR2C1, NR2C2, NR2E1, NR2E3, NR2F1, NR2F2, NR2F6, NR3C1, NR3C2, NR4A1, NR4A2, NR4A3, NR5A1, NR5A2, NR6A1, NRAS, NRG1, NRG2, NRG3, NRG4, NRP1, NRP2, NRTN, NTF3, NTF4, NTS, NUDT6, OAS1, OASL, OBP2A, OBP2B, OGFR, OGN, OLR1, OPRD1, OPRK1, OPRL1, OPRM1, ORM1, ORM2, OSGIN1, OSM, OSMR, OSTN, OXT, OXTR, PAEP, PAK1, PAK2, PAK3, PAK4, PAK5, PAK6, PCSK1, PCSK2, PDCD1, PDF, PDGFA, PDGFB, PDGFC, PDGFD, PDGFRA, PDGFRB, PDGFRL, PDIA2, PDIA3, PDK1, PDYN, PENK, PF4, PF4V1, PGC, PGF, PGLYRP1, PGLYRP2, PGLYRP3, PGLYRP4, PGR, PGRMC2, PI15, PI3, PIK3CA, PIK3CB, PIK3CD, PIK3CG, PIK3R1, PIK3R2, PIK3R3, PIK3R5, PLA2G2A, PLAAT4, PLAU, PLAUR, PLCG1, PLCG2, PLSCR1, PLTP, PLXNA1, PLXNA2, PLXNA3, PLXNA4, PLXNB1, PLXNB2, PLXNB3, PLXNC1, PLXND1, PMCH, PML, PMP2, PNOC, POMC, PPARA, PPARD, PPARG, PPBP, PPIA, PPP3CA, PPP3CB, PPP3CC, PPP3R1, PPP3R2, PPP4C, PPY, PRDX1, PRDX2, PRF1, PRKCA, PRKCB, PRKCG, PRKCQ, PRL, PRLH, PRLHR, PRLR, PROC, PROCR, PROK1, PROK2, PRTN3, PSMB8, PSMC1, PSMC2, PSMC3, PSMC4, PSMC5, PSMC6, PSMD1, PSMD10, PSMD11, PSMD13, PSMD14, PSMD2, PSMD3, PSMD4, PSMD5, PSMD6, PSMD7, PSMD8, PSME1, PSME2, PSME3, PSPN, PTAFR, PTGDR, PTGDR2, PTGDS, PTGER1, PTGER2, PTGER3, PTGER4, PTGFR, PTGS2, PTH, PTH1R, PTH2, PTH2R, PTHLH, PTK2, PTK2B, PTN, PTPN11, PTPN6, PTPRC, PTX3, PYY, QRFP, R3HDML, RABEP1, RABEP2, RAC1, RAC2, RAC3, RAET1E, RAET1G, RAET1L, RAF1, RARA, RARB, RARG, RASGRP1, RASGRP3, RBP1, RBP2, RBP4, RBP5, RBP7, REG1A, REG3G, RELA, RELB, RETN, RETNLB, RFX5, RFXANK, RFXAP, RHOA, RIGI, RLN1, RLN2, RLN3, RNASE2, RNASE3, RNASE7, RNASEL, ROBO1, ROBO2, ROBO3, RORA, RORB, RORC, RSAD2, RXFP1, RXFP2, RXFP3, RXRA, RXRB, RXRG, S100A1, S100A10, S100A11, S100A12, S100A13, S100A14, S100A16, S100A2, S100A3, S100A5, S100A6, S100A7, S100A7A, S100A8, S100A9, S100B, S100G, S100P, S100Z, S1PR1, S1PR2, SAA1, SAA2, SBDS, SCG2, SCGB3A1, SCT, SCTR, SDC1, SDC2, SDC3, SDC4, SECTM1, SEM1, SEMA3A, SEMA3B, SEMA3C, SEMA3D, SEMA3E, SEMA3F, SEMA3G, SEMA4A, SEMA4B, SEMA4C, SEMA4D, SEMA4F, SEMA4G, SEMA5A, SEMA5B, SEMA6A, SEMA6B, SEMA6C, SEMA6D, SEMA7A, SEMG1, SEMG2, SEPTIN7, SERPINA3, SERPIND1, SFTPA1, SFTPA2, SFTPD, SH2D1A, SH2D1B, SH3BP2, SHC1, SHC2, SHC3, SHC4, SKIC2, SLC10A2, SLC11A1, SLC22A17, SLC29A3, SLC40A1, SLIT1, SLIT2, SLPI, SLURP1, SOCS1, SOCS3, SOD1, SORT1, SOS1, SOS2, SP1, SPAG11A, SPAG11B, SPINK5, SPP1, SRC, SST, SSTR1, SSTR2, SSTR5, STAB2, STAT1, STAT3, STC1, STC2, STING1, SYK, SYTL1, TAC1, TACR1, TAFA1, TAFA2, TAFA3, TAFA4, TAFA5, TANK, TAP1, TAP2, TAPBP, TAPBPL, TBK1, TCF7L2, TCHHL1, TEC, TEK, TFR2, TFRC, TG, TGFA, TGFB1, TGFB2, TGFB3, TGFBR1, TGFBR2, TGFBR3, THBS1, THPO, THRA, THRB, TIE1, TINAGL1, TK2, TKFC, TLR1, TLR2, TLR3, TLR4, TLR7, TLR8, TMPRSS6, TMSB10, TMSB15A, TMSB15B, TMSB4X, TMSB4Y, TNC, TNF, TNFAIP3, TNFRSF10A, TNFRSF10B, TNFRSF10C, TNFRSF10D, TNFRSF11A, TNFRSF11B, TNFRSF12A, TNFRSF13B, TNFRSF13C, TNFRSF14, TNFRSF17, TNFRSF18, TNFRSF19, TNFRSF1A, TNFRSF1B, TNFRSF21, TNFRSF25, TNFRSF4, TNFRSF6B, TNFRSF8, TNFRSF9, TNFSF10, TNFSF11, TNFSF12, TNFSF13, TNFSF13B, TNFSF14, TNFSF15, TNFSF18, TNFSF4, TNFSF8, TNFSF9, TOR2A, TPM2, TPT1, TRAF3, TRH, TRHR, TRIM22, TRIM27, TRIM5, TRPC4AP, TSHB, TSHR, TSLP, TUBB3, TXK, TXLNA, TYK2, TYMP, TYROBP, UBR1, UBXN1, UCN, UCN2, UCN3, ULBP1, ULBP2, ULBP3, UMODL1, UNC93B1, UTS2, UTS2B, VAV1, VAV2, VAV3, VCAM1, VDR, VEGFA, VEGFB, VEGFC, VEGFD, VGF, VIM, VIP, VIPR1, VIPR2, VTN, WFDC2, WFIKKN1, WNT5A, XCL1, XCL2, XCR1, ZAP70, ZC3HAV1, ZC3HAV1L, ZYX

Column: mmc11.xlsx-Sheet1-BTN2A2
Caption: S Table9.xlsx
Genes (78): ADORA2A, BTLA, BTN2A1, BTN3A1, BTNL3, BTNL9, CD160, CD209, CD226, CD27, CD274, CD276, CD28, CD40, CD40LG, CD47, CD70, CD80, CD86, CD96, CEACAM1, CTLA4, HAVCR2, HLA-A, HLA-B, HLA-C, HLA-DMA, HLA-DMB, HLA-DOA, HLA-DOB, HLA-DPA1, HLA-DPB1, HLA-DQA1, HLA-DQB1, HLA-DRA, HLA-DRB1, HLA-DRB3, HLA-DRB4, HLA-DRB5, HLA-E, HLA-F, HLA-G, ICOS, ICOSLG, IDO1, KIR2DL1, KIR2DL2, KIR2DL3, KIR2DL4, KIR2DL5A, KIR2DL5B, KIR2DS1, KIR2DS2, KIR2DS3, KIR2DS4, KIR2DS5, KIR3DL1, KIR3DL2, KIR3DL3, KIR3DS1, LAG3, LGALS9, PDCD1, PDCD1LG2, PVR, SIRPA, TDO2, TIGIT, TNFRSF14, TNFRSF18, TNFRSF4, TNFRSF9, TNFSF14, TNFSF18, TNFSF4, TNFSF9, VSIR, VTCN1

Column: mmc12.docx-0-Immune_chekpoint_genes
Caption: S Table10.docx
Genes (12): ADORA2A, BTLA, BTNL9, CD27, CD47, CEACAM1, CTLA4, LAG3, PDCD1, TNFRSF18, TNFRSF4, VTCN1
